Source: Rummagene, which extracts columns of genes from supplementary tables. Genes are given as human symbols even where the study used another organism, and not in the table's order.

Genes (13): NUCLEOLIN C4A C3 SUPT20H C2 C5 C9 C7 TBL1XR1 BBS9 C12orf57 PLAC8 C6
Column: srep11948-s1.pdf-0-Carbon_number
Caption: Supplementary Information

Paper: PMC4498184
